Paper: PMC11579540
Source: Rummagene, which extracts columns of genes from supplementary tables. Genes are given as human symbols even where the study used another organism, and not in the table's order.

Column: bmjmed-3-1-s001.pdf-10-S21
Genes (7): RPS19 RPS13 RPS18 RPS15 RPS20 RPS16 RPS17
